Paper: PMC9306241
Gene lists read by software from the paper's tables and supplementary files (Rummagene). Names were converted to human gene symbols, whatever the organism studied; row order is not kept.

Column: 43856_2022_127_MOESM3_ESM.xlsx-Supplementary_Data_2-Gene_symbol
Caption: significance and did not overlap with the two panels, were then combined into a 17**2**  Supplementary Data 2
Genes (168): ADAMTS10, ALKBH2, ALPK1, ANPEP, ANXA5, ARF4, ARL5B, ASPM, AURKA, AZIN1, B4GALT5, BAZ1A, BCL6, BST1, BTNL8, BUB1B, CASP1, CAV1, CCL20, CCNB1, CCPG1, CCR1, CD300E, CD3D, CD55, CDCA2, CDCA5, CELF1, CENPF, CENPU, CEP15, CEP55, CKAP4, CLU, CR1, CREB5, CXCL10, CXCL9, DEFA5, DPH7, DRAM1, DSE, ECT2, EIF2D, ELOC, FABP5, FANCI, FCAR, FCGR2A, FDX2, FLT1, FPR2, GALT, GBP2, GBP4, GCA, GLT1D1, GNG10, GNG5, GPR15, GPX3, GRAP, GRINA, GRN, H2BC21, HAL, HBG2, HCAR2, HMBS, HSPA6, ICAM1, IFI27, IFRD1, IGSF6, IL23A, IL6, ITGAM, ITGB7, JADE2, JMJD6, KCNJ2, KCNMB1, KIF2C, KIF4A, KNL1, LDLR, LDOC1, LIMD2, LMNA, LY9, MAP4K1, MBOAT2, MLLT6, MSI2, MXD1, MYBL2, NANS, NCF1, NIF3L1, NR3C2, NUSAP1, OAS2, OMG, ORC1, OXSR1, PABPC3, PECAM1, PIK3R2, PLBD1, PLK1, PNPLA1, POMT1, PSME1, QPCT, RAB12, RAD51, RBMX, RPL11, RPL29, RPL6, RPS5, RRM2, RUSF1, SAMSN1, SERPINA1, SERPING1, SETD5, SHCBP1, SIGLEC5, SIRPA, SIRPD, SLC15A3, SLC25A37, SLC31A2, SNRNP27, SOCS3, SORT1, SPAG5, STAB1, STAT1, STEAP4, STMN3, SYTL1, TBCCD1, TBP, TJP2, TLR2, TNFRSF10C, TNFSF10, TNFSF13B, TP53I13, TPM4, TPX2, TRABD2A, TREM1, TTK, TXNDC5, TYMP, TYMS, UBE2J1, VASP, VMP1, WARS1, YJU2B, ZBTB14, ZNF276, ZNF384, ZNF549

Column: 43856_2022_127_MOESM5_ESM.xlsx-Figure_2A_2B_and_2C-Name; 43856_2022_127_MOESM5_ESM.xlsx-Figure_2C_and_2D-Name; 43856_2022_127_MOESM5_ESM.xlsx-Figure_2E_seropositive-Name; 43856_2022_127_MOESM5_ESM.xlsx-Figure_2E_seronegative-Name
Caption: (read count tables, raw FASTQ files for transcriptome sets 1 and 2 accession number phs00279**4**)  Supplementary Data 4
Genes (86): ANPEP, ANXA5, ASPM, AZIN1, BST1, BUB1B, CASP1, CAV1, CCNB1, CD3D, CD55, CDCA2, CDCA5, CENPF, CENPU, CEP15, CEP55, CKAP4, CR1, CXCL10, CXCL9, DEFA5, DRAM1, ECT2, EIF2D, FABP5, FANCI, FDX2, FPR2, GBP2, GBP4, GPR15, GPX3, GRN, HMBS, ICAM1, IFI27, IFRD1, IGSF6, ITGAM, ITGB7, JMJD6, KCNJ2, KIF2C, KIF4A, KNL1, LDLR, LMNA, MXD1, MYBL2, NCF1, NIF3L1, NUSAP1, OAS2, ORC1, PLBD1, PLK1, POMT1, PSME1, RAB12, RAD51, RRM2, SHCBP1, SIRPD, SLC25A37, SOCS3, SORT1, SPAG5, STAB1, STAT1, STEAP4, SYTL1, TBP, TLR2, TNFSF10, TNFSF13B, TPX2, TREM1, TTK, TYMP, TYMS, WARS1, YJU2B, ZBTB14, ZNF276, ZNF384

Column: 43856_2022_127_MOESM4_ESM.xlsx-Supplementary_Data_3-Gene
Caption: The **3**  Supplementary Data 3
Genes (31): ANPEP, ANXA5, ASPM, CAV1, CDCA5, CXCL10, DRAM1, GBP4, GRN, IFI27, IFRD1, IGSF6, ITGAM, JMJD6, KIF2C, KNL1, LDLR, MXD1, NIF3L1, PLK1, SHCBP1, SOCS3, SORT1, SPAG5, STAT1, SYTL1, TLR2, TPX2, TTK, TYMS, ZNF384
